Paper: PMC10787143
Gene lists read by software from the paper's tables and supplementary files (Rummagene). Names were converted to human gene symbols, whatever the organism studied; row order is not kept.

Column: CTS-17-e13698.nxml--Variable
Caption: (n = 28), followed by dry mouth, nausea, dizziness, hyperhidrosis, headache, and vomiting (Table **7**)  ADRs after tramadol administration according to demographic characteristics and phenotypeTotalSexWomenPain rescue treatmentYesCYP2D6NMIM/PMCYP2B6IMPMCYP2C19RMCYP2C9CYP3A5SLCO1B1DF/PFCYP3A4ABCG2DFUGT1A1UGT2B15
Genes (15): ABCG2 AMACR CFD CYP2B6 CYP2C19 CYP2C9 CYP2D6 CYP3A4 CYP3A5 GNE PRB1 SLCO1B1 UGT1A1 UGT2B15 YES1

Column: CTS-17-e13698-s001.docx-1-Variable
Caption: The Supplementary Materials contain a full description of this section (Table **S1**)  Appendix S1  Click here for additional data file
Genes (10): ABCG2 CYP2B6 CYP2C19 CYP2C9 CYP2D6 CYP3A4 CYP3A5 SLCO1B1 UGT1A1 UGT2B15
